Paper: PMC4546122
Gene lists read by software from the paper's tables and supplementary files (Rummagene). Names were converted to human gene symbols, whatever the organism studied; row order is not kept.

Column: pgen.1005428.s021.xlsx-table_zygotic_active-GeneSymbol
Caption: were active at the 4-cell stage, and 239 genes that were repressed or lowly-expressed (**S6**)  List of genes that are likely to be contributed by the early zygotic transcriptome and transcriptionally active.(XLSX)  Click here for additional data file
Genes (588): ABCE1, ACBD4, ACTR3, ADGRL1, AFF1, AHCY, AIFM1, ALDOA, ALKBH5, ANAPC11, ANKRD17, AP1G1, AP2M1, APEX1, API5, ARF3, ARID1A, ARID1B, ARL6IP1, ARMC1, ARPC1A, ARPC2, ATAD3A, ATF4, ATIC, ATP5PF, ATP6V1D, AZIN1, BAZ1B, BCAS2, BCL2L1, BCR, BEND3, BRIP1, BRWD3, BSG, BTF3, BTF3L4, BUB3, C11orf58, CACYBP, CALM2, CALU, CAMLG, CAMTA1, CANX, CCDC122, CCT2, CCT3, CCT8, CD164, CDC42, CDCA5, CDK11B, CENPN, CES3, CFAP298, CFL1, CHCHD2, CHEK1, CHERP, CHRM3, CHTOP, CIAO2B, CIAPIN1, CKAP5, CLEC2D, CLIC4, CMC2, CNBP, CNOT1, CNOT2, CNOT7, COA1, COA4, COPE, COPS4, COX6A1, COX6B1, COX7A2L, CRK, CRKL, CRX, CS, CSDE1, CSNK1A1, CSNK2A1, CSNK2B, CSTF1, CTDNEP1, CTNNA1, CTNND1, CTSB, CTSV, CUL4B, CYB5B, CYB5R3, CYCS, DBF4, DCTN5, DDA1, DDB1, DDX1, DDX10, DDX24, DDX5, DDX54, DHX33, DHX36, DIABLO, DMAC2, DNAJA1, DNAJB11, DNAJB6, DNAJC2, DNAJC3, DNAJC8, DNAJC9, DSG2, DYNC1LI2, EEA1, EEF1A1, EEF1B2, EEF1G, EEF2, EIF1, EIF1B, EIF2A, EIF3C, EIF3CL, EIF3H, EIF3I, EIF3L, EIF4A2, EIF4B, EIF4G2, EIF4H, EIF5, EIF5B, ELAC2, ELOF1, EMC8, EMG1, EMX2, ENAH, ENSA, ENY2, ERICH1, EXOSC10, FAAP20, FBXO27, FMR1, FOXK1, FOXM1, FTL, FUBP1, FXR1, GAPDH, GBP5, GDI2, GHITM, GID8, GMNN, GNAI3, GNG5, GOLGA7, GOSR1, GPI, GPKOW, GRPEL1, GSPT1, GTF3C2, H3-3A, H3-3B, H3-5, HAPSTR1, HDGF, HDLBP, HIGD2A, HMGA1, HMGB1, HMGN2, HNRNPA1, HNRNPA1L2, HNRNPC, HNRNPDL, HNRNPU, HSP90B1, IARS2, IFNLR1, IK, ILF2, ILF3, ILRUN, IMMT, INO80, INPP5F, IPO5, ITGA6, IWS1, KARS1, KCNN2, KHSRP, KIF20B, KIF22, KLHDC2, KLHDC3, KNOP1, KNSTRN, KPNA3, KPNA6, KPNB1, LAIR1, LAPTM4B, LMAN1, LMO4, LPP, LRRC59, LRRC8A, LSM14A, MAEA, MAP4, MAPK6, MCM3, MCM7, MED10, MED14, MED19, MEST, METAP2, METTL9, MFN2, MIER1, MIS18A, MKRN1, MOB4, MOG, MPHOSPH8, MRPL18, MRPL19, MRPL20, MRPL32, MRPL43, MRPL44, MRPL45, MRPL50, MRPS10, MRPS18B, MSH2, MTF2, MTPN, MYL12B, MYO10, NACA, NAE1, NAMPT, NAP1L1, NAP1L4, NBPF15, NCAPD2, NCOA4, NCOR1, NDC1, NDUFB9, NFYC, NIFK, NKIRAS2, NME1-NME2, NME2, NOB1, NOLC1, NPEPPS, NPIPB3, NPM1, NPM3, NSFL1C, NSMCE2, NUDT21, NUFIP2, NUP160, NUP50, NUP62, OARD1, OXA1L, P4HB, PA2G4, PABPC3, PABPC4, PABPN1, PAFAH1B2, PAGR1, PAIP2, PAK1IP1, PAK2, PAK6, PARK7, PARL, PCBP1, PCBP2, PCM1, PEDS1-UBE2V1, PFDN1, PFDN2, PFN1, PHB2, PHF21A, PHF3, PHF5A, PLEKHB2, PLRG1, POLDIP3, POLR2D, POLR2J, POLR2K, POLR3H, POM121, POM121C, POU2AF1, PPHLN1, PPIA, PPIAL4G, PPIG, PPM1G, PPP1CC, PPP1R12A, PPP2CA, PPP2R1A, PPP4C, PPP6C, PPRC1, PREB, PRMT1, PRPF38A, PRPF4, PRPF40A, PRRC2C, PRRG4, PSMA2, PSMA7, PSMB3, PSMB5, PSMB6, PSMB7, PSMC4, PSMC5, PSMD1, PSMD10, PSMD11, PSMD2, PSMD4, PSMD6, PSMD9, PSME3, PSMF1, PTGES3, PTMA, PTP4A2, PTPN11, PTTG1IP, PWP1, RAB10, RAB1A, RAC1, RACK1, RAD21, RALBP1, RAN, RANBP1, RBM17, RBM33, RBM38, RBM39, RBM4, RBM4B, RBM8A, RBMX2, RC3H1, RCC2, RHOA, RNASEH2C, RNF113A, RNF114, RNF216, RPL10A, RPL11, RPL13, RPL13A, RPL14, RPL15, RPL18, RPL18A, RPL24, RPL26, RPL26L1, RPL27A, RPL29, RPL3, RPL30, RPL32, RPL4, RPL5, RPL6, RPL7, RPL8, RPL9, RPLP0, RPLP1, RPN2, RPP14, RPS10, RPS11, RPS12, RPS13, RPS14, RPS16, RPS18, RPS19, RPS20, RPS23, RPS27A, RPS3A, RPS6, RPS7, RPS8, RPS9, RPUSD4, RRP12, RRP7A, RSL24D1, RTN3, RTRAF, S1PR2, SAE1, SAMD4B, SAP18, SAR1A, SBNO1, SCAF11, SDHB, SEC13, SEC23B, SEC61A1, SEC61B, SEC62, SELENOH, SERBP1, SERF2, SETD5, SF3A1, SF3A3, SF3B1, SF3B2, SF3B4, SFPQ, SIVA1, SKIC8, SKP1, SLC25A3, SLC37A2, SLC71A1, SMARCC1, SMC2, SMG1, SNRPD1, SNRPD3, SNRPE, SNW1, SNX2, SNX5, SNX6, SOD1, SOX15, SPINT2, SPPL3, SREK1, SRP19, SRP9, SRPK2, SRRM1, SRRM2, SRSF1, SSB, SSR2, SSR4, SSRP1, SSU72, STARD7, STAU1, STOML2, STRAP, STRBP, SUGT1, SUMO2, SURF4, SYF2, SYNC, SYNCRIP, SZRD1, TACC3, TAGLN2, TAPBP, TARDBP, TAX1BP1, TBCB, TCOF1, TCP1, TFG, THOC2, THUMPD1, TIMM44, TLN2, TM9SF3, TMBIM6, TMED10, TMED2, TMEM11, TMEM14B, TMPO, TOMM5, TOMM70, TPM3, TPT1, TRIM28, TRMT112, TTLL5, TUBA1A, TUBA1B, TUBA1C, TVP23B, TXNDC17, TXNL1, U2SURP, UBA52, UBB, UBE2D3, UBE2G1, UBE2J2, UBE2L3, UBE2N, UBE2R2, UBE2T, UBXN4, UGGT1, UGP2, UNG, USP10, USP7, USP9X, UTP11, VAMP3, VAT1, VCF1, VCPIP1, VDAC1, VKORC1, VPS4B, VPS53, WAC, WDR1, WDR33, WDR45B, WIPI2, WNK1, XRN2, YAP1, YBX1, YTHDC2, YWHAB, YWHAE, YWHAQ, YWHAZ, YY1AP1, ZC3H15, ZCRB1, ZFAND5, ZFAND6, ZMAT2, ZMPSTE24, ZNF106, ZNF281, ZNF445, ZNF483, ZNF543, ZNF638, ZNF682, ZNF780A, ZNF80, ZNHIT3

Column: pgen.1005428.s027.docx-0-qPCR_target
Caption: qPCR primers used in validation of HDDC2.(DOCX)  Click here for additional data file
Genes (5): DNMT3B, GAPDH, HDDC2, NANOG, PAX6

Column: pgen.1005428.s022.xlsx-table_zygotic_repress-GeneSymbol
Caption: at the 4-cell stage, and 239 genes that were repressed or lowly-expressed (S6 and **S7**)  List of genes that are likely to be contributed by the early zygotic transcriptome and transcriptionally repressed or lowly expressed.(XLSX)  Click here for additional data file
Genes (163): ABCC9, ACBD7, ADAMTS4, AKAP12, ANKHD1, ANKHD1-EIF4EBP3, AP1S3, APOBEC3A, APOBEC3D, APOL1, APOL4, ARSK, ATM, AXL, B3GNT6, BCL2L15, BNIPL, BOLA2, C1RL, CA5B, CABP7, CC2D2A, CCR6, CD300LG, CEP290, CHML, CLEC7A, COX19, DENND6A, DSC3, DSG3, DTX3L, DYDC1, EIF5A2, ELAPOR1, F2R, FAM114A1, FBXO48, FCAR, FGB, FGF5, FRRS1, FUT1, FUT6, GAL3ST4, GATC, GBP4, GLIPR1L2, GNE, GOLGA6L6, GOLGA8B, GPR155, GPR65, GPR82, GSDMA, GUCA1B, HCAR1, HOGA1, HSD17B13, IAPP, IBA57, IFIT3, IL11, IL12RB1, IRGQ, JAK3, KANSL1L, KBTBD12, KCNJ5, KLRD1, LCTL, LILRB3, LLGL1, LOC391322, LRRN4CL, LY75, MAB21L3, MACF1, MAP4K1, MEFV, MLANA, MPPED2, MRGPRX3, MS4A10, NACA2, NUGGC, OPHN1, OR7D2, ORAI2, OTUD6A, P3H4, PAPLN, PCDHB9, PIGR, PLEKHA2, PLEKHG2, POU5F1B, PPIAL4A, PPIAL4D, PPIAL4F, PPIL6, PTK6, QPCTL, RAB6C, RGPD2, RGPD3, RGPD4, RNF207, RNF222, SACS, SCARF1, SCD5, SGSM1, SH3BP2, SHISA9, SHOX, SHROOM1, SHROOM3, SLC13A1, SLC14A2, SLC26A4, SLC2A4, SLC35F1, SLC44A4, SLC9A4, SLCO1A2, SPN, SPRED1, ST6GAL2, STAC2, STAG2, STAR, STEAP2, SYNPO2L, SYT15, TBXA2R, TLCD2, TLR10, TLR7, TMEM130, TMEM164, TMEM212, TMEM236, TNFSF14, TRIM58, TRIM65, TRMT9B, UBP1, UPK1B, VSIG1, VSTM4, WDR55, WDR97, XKR9, ZC3H12D, ZNF208, ZNF429, ZNF471, ZNF785, ZNF793, ZNG1E, ZNG1F, ZNHIT6

Column: pgen.1005428.s020.xlsx-table_maternal_zygote-GeneSymbol
Caption: We found 90 genes that were likely to be contributed by the maternal transcriptome (**S5 Table**)  List of genes that are likely to be contributed by the maternal transcriptome.(XLSX)  Click here for additional data file
Genes (87): ADCY3, AFG2A, AKAP13, APC, ARHGAP26, ATF2, ATP2B1, BAZ2A, BCL2L13, BIRC2, BIRC6, BTRC, CCDC186, CDK11A, CEP295, CFAP73, CHD6, CHD8, CLOCK, CNOT4, DPPA3, EP300, EPB41L5, ERI1, ESPL1, FAT1, FMN1, FOXJ3, FOXO3, FOXO3B, GLIPR1, GNA13, GOLGA3, GTF2H2, GTF2H2C, GUCD1, HELZ, HIC2, HIVEP1, HOOK3, KCTD10, KMT2C, LAMC1, LCOR, LRRFIP2, MED13, MED15, MSL2, NBPF15, NECAP2, NPAT, NUP98, OPA1, PCDH11Y, PDPK1, PHF14, PIWIL2, POLR2A, POLR2J3, POMZP3, PPP1R13B, RANBP2, RCC1, RIOK3, RMI1, SCAPER, SEH1L, SIKE1, SLAIN2, SLC25A44, SLC7A7, SMARCB1, SMURF1, SPATA2, SSX2IP, SUDS3, TMEM50B, TMX3, TOX4, UHRF2, ULK4, UNKL, USP47, WDR76, ZFHX3, ZNF200, ZNF267
